Source: Rummagene, which extracts columns of genes from supplementary tables. Genes are given as human symbols even where the study used another organism, and not in the table's order.

Genes (8): DBT, DLAT, DLD, DLST, LIAS, NFE2L2, PDHA1, PDHB
Column: 12879_2025_Article_10822.nxml-Table_1-Genes

Genes (390): AAGAB, AATF, ACBD5, ACKR1, ACSL1, ACTC1, ACTG1, ACTN1, ADAM23, ADAMTS9, ADIPOQ, AGL, AIF1L, AIG1, AKAP1, ALPL, ANGPT2, ANO5, ANP32A, AP3D1, APOO, AQP4, AQP9, ARRDC3, ASB2, ASB8, ASF1A, ATP13A3, ATP5MC1, B4GALT5, BCL3, BCL6, BCO2, BHLHE40, BLM, BMP5, BTG1, C1QTNF1, C1R, CA14, CASP4, CAVIN4, CCL11, CD36, CD55, CDC42SE1, CDCA7L, CDK2, CDKL5, CEBPD, CEMIP2, CHCHD7, CHI3L1, CHN2, CHRM2, CISH, CLIC6, CMIP, CNN3, COLQ, COQ10A, COQ3, COQ5, CP, CRIM1, CSRP2, CYB5D1, CYP1B1, CYP4B1, DCUN1D2, DDX21, DDX23, DEFA1B, DEPP1, DET1, DGKD, DHRS7C, DIAPH1, DISP1, DLAT, DLK1, DNAJC19, DYNLT3, EBF1, EBF2, EFEMP1, ELL2, ENO1, EOGT, EPM2AIP1, ETFDH, ETS2, ETV6, EYA1, FAM177A1, FAM217B, FAM78A, FASTKD1, FBXO40, FIGN, FITM2, FNBP1L, FNDC5, FOSL2, FRMD3, FSD2, FUNDC2, FXYD5, G0S2, GAB2, GABARAPL1, GADD45B, GATB, GATD3, GCA, GJA1, GJC1, GLCE, GM2A, GMPR, GPAM, GPR34, GPRC5B, GRAMD1A, GRAMD1B, GRB10, GUCY1A1, H1-1, HBA2, HBB, HBD, HECW2, HES1, HIGD1B, HILPDA, HINT3, HIPK1, HIVEP2, HLF, HSD11B1, HSPA1B, HVCN1, IFI16, IFIT1, IFITM1, IFITM2, IGFBP4, IL13RA1, IL1R1, IL1RAP, IL4R, IMPDH2, INSIG2, INSYN1, IP6K2, ISOC1, JUNB, KIAA1217, KLHL31, KLHL38, KLHL7, KLHL8, KY, LDHA, LGR4, LMOD3, LOC107987457, LONRF1, LRRC10, LRRC39, LRRN3, LSAMP, LSMEM2, LXN, LYRM7, MAMDC2, MAP1B, MAP3K3, MAPKAPK2, MFAP5, MFSD1, MID1, MID1IP1, MIDN, MLF1, MLLT11, MPEG1, MPPED2, MRPL16, MRPL34, MRPL35, MRPS14, MRPS25, MRPS28, MRPS31, MRPS33, MS4A4A, MS4A6A, MT1A, MT2A, MTHFD1L, MTIF2, MTSS1, MVP, MYC, MYL7, NALF2, NAMPT, NAV1, NDUFA8, NDUFA9, NDUFAB1, NDUFB3, NDUFB5, NEK10, NHLRC2, NNMT, NOD1, NOLC1, NOX4, NPC1, NPPA, NPPB, NRBF2, NREP, NSDHL, NT5C1A, NUDT4B, NUPR1, NXPE3, ODC1, OR51E1, OSBPL8, OSGEPL1, OSMR, P2RY14, PACS1, PANK1, PDE1C, PDE7A, PDHB, PDK4, PDP1, PDZRN3, PELI1, PGAM2, PHB1, PHKA2, PHLDA1, PI15, PIK3R1, PLA2G2A, PLIN2, PLSCR1, PM20D2, PNP, PNRC1, POR, PPDPF, PPIP5K2, PPP1R3A, PPP2R3A, PPP4C, PRELID1, PRICKLE1, PROX1, PTDSS1, PTGIS, PTPN3, PTPRE, PTPRK, PTRHD1, PUS7, PXMP2, PYGL, PYGM, RAB13, RAB15, RAB31, RALB, RARB, RARRES1, RASSF4, RASSF8, RBP4, RELL1, RIPK2, RMND5A, RNF122, RNF125, RNF19B, RNF217, RPA1, RPGR, RRAD, RRAGD, RTN4, RTN4IP1, RWDD2B, S100A11, S100A12, S100A8, S100A9, SAT1, SCN7A, SDHD, SELENOM, SELENOS, SEMA3C, SEMA6D, SERPINE2, SFRP1, SGPP2, SH3RF1, SHC1, SIK2, SLC25A20, SLC25A26, SLC25A30, SLC25A40, SLC26A2, SLC2A3, SLC50A1, SLC5A1, SLC7A5, SLCO2A1, SMAD3, SMC2, SMCO1, SMIM11, SMYD1, SMYD4, SOCS3, SPRY1, SRPRA, SSBP3, SSR3, STAT3, STC1, STOM, SYCP3, SYNE1, TACO1, TAF1D, TCEAL9, TENT5C, TGIF1, TGM2, THBS1, TIFA, TIMM21, TIMMDC1, TIMP1, TMEM116, TMEM126A, TMEM144, TMEM182, TMEM203, TMT1A, TNFAIP1, TNFRSF11B, TNFRSF1A, TNIP2, TOB1, TOMM34, TP53, TP53I3, TPCN1, TPTEP2-CSNK1E, TRMT61B, TSPAN12, TTYH2, TUBA3D, TUBA3E, UBALD2, UGCG, UQCRB, UQCRH, UQCRHL, USP2, UTP4, VCAN, VDAC3, VIT, WTAP, YBX3, ZFP36, ZNF552, ZNF682, ZPR1
Column: 12879_2025_10822_MOESM1_ESM.xlsx-diff-id

Genes (738): A2M, ABHD10, ACAA1, ACAA2, ACAD9, ACADM, ACADS, ACADSB, ACAT1, ACOT13, ACOX2, ACSS1, ACTC1, ACVR2A, ACYP2, ADAM10, ADAM23, ADAMTS5, ADH5, ADK, AEBP1, AGFG1, AHCY, AHSA1, AIF1L, AIG1, AK2, ALDH4A1, ALKBH7, ALPL, AMD1, ANAPC15, ANKRA2, ANKRD18A, ANKRD2, ANKRD36, AP3D1, API5, APOBEC2, APOL6, APOO, APOOL, APPL2, ARHGEF9, ARMCX3, ARPC3, ARRDC3, ASB8, ASCC2, ASF1A, ASIP, ASS1, ATP11A, ATP11C, ATP5F1A, ATP5MC1, ATP6V1D, ATP9A, ATPAF2, ATXN7L3B, AUP1, AUTS2, BACH1, BAGE, BAZ1A, BAZ2A, BBS2, BCAS2, BCAT2, BCKDHA, BCL6, BCR, BDH1, BHLHE40, BIVM, BLCAP, BMP5, BRPF3, BTG1, C11orf71, C15orf61, C1D, C1R, C1S, C22orf39, C4B_2, C5orf63, C6orf136, CABLES2, CAP2, CASP4, CASTOR2, CASZ1, CATSPERT, CAVIN1, CAVIN3, CBLB, CCL18, CCR1, CD276, CD38, CDC26, CDO1, CEP170, CEP95, CFAP126, CFB, CFH, CHCHD7, CHL1, CHN2, CHPT1, CIAO2A, CIPC, CIRBP, CISD2, CKMT2, CLEC2B, CLIC6, CLTB, CMC1, CMIP, CNOT3, CNTNAP1, COA1, COA3, COA5, COA6, COPZ2, COQ10A, COQ3, COQ5, COQ6, COQ7, COX11, COX14, COX5B, COX6C, COX7A2, COX7B, CRIM1, CRIP3, CRYM, CRYZ, CS, CSRP2, CSRP3, CST4, CTDSP2, CTSD, CWC15, CYB5A, CYB5R1, CYB5R3, CYC1, DARS2, DAXX, DCAF11, DCTN1, DDT, DDTL, DDX27, DECR1, DEXI, DHCR7, DHFR, DHRS11, DIS3L, DLAT, DLD, DLK1, DMAC1, DMXL2, DNAJC19, DNALI1, DOCK6, DOP1B, DPP9, DPYSL4, DSTN, EBP, ECE1, ECHDC1, ECSIT, EDIL3, EFEMP1, EFHD2, EGF, EGFR, EIF3CL, EIF5, EMC6, EMILIN2, ENO2, ENO3, EOLA2, EPB41L3, EPB41L4A, EPM2AIP1, ERBIN, ERVMER34-1, EXOSC3, FAHD1, FAHD2A, FAM174A, FAM229B, FAM50A, FARS2, FASTKD1, FASTKD5, FBXO27, FBXO3, FBXW5, FEM1A, FGF7, FH, FITM1, FLOT1, FLOT2, FMN1, FNDC5, FOXO3B, FOXP4, FRRS1, FRYL, FUNDC1, FXN, GAB2, GABBR1, GALNT15, GAREM1, GAS7, GATB, GATD3, GFM2, GHITM, GIN1, GLRX5, GNA15, GNB2, GNG11, GNMT, GNRH1, GON7, GOT1, GOT2, GPN3, GPNMB, GPR155, GPR183, GPX3, GSTA4, GSTK1, GSTM1, GSTM3, GSTM4, GTF2H5, GTF3C6, GTPBP8, GUCA1C, H1-1, H1-2, H4C5, HACD1, HARS2, HBA2, HBB, HBS1L, HCCS, HDHD2, HEXIM1, HFE, HIGD2A, HINT3, HLA-DRB1, HLTF, HPF1, HSD17B8, HSPA1B, HSPB6, HTATSF1, IDH3B, IFI16, IFI27L1, IFITM1, IFITM2, IFITM3, IFT27, IFT81, IFTAP, IGSF5, IL13RA1, IL1R1, IMMP1L, IMPA1, IMPDH2, ING3, INPP5J, INSR, INSYN1, INTS3, IP6K2, IRS2, ISOC1, KBTBD12, KCNB1, KCNJ13, KCNQ1, KCTD9, KDM5B, KGD4, KHDRBS3, KIAA1586, KRABD5, KSR1, LACTB, LAMTOR3, LAMTOR5, LANCL1, LANCL2, LENG8, LIAS, LMBR1, LMTK2, LNPK, LOC107987457, LPCAT1, LPP, LRP1, LRP10, LSM2, LSM3, LSM5, LSM6, LSMEM2, LY6E, LYPLAL1, LYRM4, LYRM7, MACROD1, MALSU1, MAOB, MAP3K3, MAP3K8, MAP4K4, MAPK14, MARCO, MATN2, MCCC1, MCCC2, MCTS1, MED7, MGMT, MGST1, MILR1, MIX23, MKKS, MLH1, MLXIP, MMACHC, MME, MMUT, MORN2, MOSPD1, MPC1, MPC2, MRPL1, MRPL15, MRPL16, MRPL21, MRPL27, MRPL33, MRPL35, MRPL39, MRPL41, MRPL44, MRPL45, MRPL48, MRPL58, MRPS10, MRPS12, MRPS14, MRPS18A, MRPS18C, MRPS23, MRPS28, MRPS30, MRPS31, MRPS33, MRPS7, MRPS9, MRS2, MST1, MT3, MTIF2, MVP, MYEF2, MYL7, MYO5A, NAA38, NAB1, NABP2, NALF2, NCOA4, NDUFA2, NDUFA8, NDUFA9, NDUFAB1, NDUFAF1, NDUFAF4, NDUFB3, NDUFB5, NDUFB6, NDUFB9, NDUFC1, NDUFS1, NDUFS3, NDUFS6, NDUFS7, NDUFS8, NDUFV1, NECAP2, NET1, NEU1, NFAT5, NFE2L2, NFE2L3, NFKBIZ, NIPSNAP2, NMI, NMNAT1, NNT, NOX4, NR1D1, NR4A2, NR5A2, NSDHL, NT5C2, NTAN1, NTPCR, NUBPL, NUCB1, NUDT16L1, NUDT2, NUDT5, NUDT6, NUDT7, NUDT8, NUDT9, NUP37, NUPR1, NUS1, OAT, ODF2L, OR51E1, ORC4, OSGEP, OSMR, OTUD7B, OXSR1, PABPC1, PAG1, PARG, PCBD2, PCCB, PCGF1, PCTP, PDCL3, PDGFRA, PDHB, PDHX, PDLIM7, PDSS1, PEBP1, PEX12, PEX14, PEX19, PEX39, PEX7, PFKM, PFN1, PGAM2, PHB1, PHF11, PHYHD1, PIGP, PIGU, PIN4, PIP4K2A, PLA2G2A, PLAGL1, PLCG1, PLEKHJ1, PLEKHO2, PLPP3, PLSCR4, PMPCB, PMVK, PNMA1, PNPO, POF1B, POLB, POLR2C, PPIH, PPP1R10, PPP1R15A, PPP3CB, PPP4R2, PRADC1, PRDX3, PRELID1, PRKAR2B, PROCR, PSMA2, PSMB5, PTBP1, PTCD2, PTCH2, PTDSS1, PTGES3L-AARSD1, PTGIS, PTGR2, PTMS, PTP4A3, PTPN12, PTPN4, PTPN5, PTRHD1, PXDNL, PXK, PXMP2, PYGB, PYGM, QRFP, QRSL1, RAB13, RAB1B, RAB21, RAB2B, RAB9B, RABL3, RAD51C, RARRES1, RBM22, RBMS1, RBMS3, RCHY1, REL, RGN, RHOBTB2, RHOF, RIC8A, RIDA, RIMKLA, RNF125, RNF146, RNF157, RNF19B, RNF24, RNF38, RPL3, RPL3L, RPP25L, RPS13, RRAGB, RRAGD, RTCB, RTL8B, RTN4IP1, RUBCN, RWDD2B, S100A11, SAA1, SARNP, SAT2, SCOC, SCP2, SCRN3, SDHA, SDHAF4, SDHD, SERF1B, SERPINF1, SERPING1, SETD5, SETD9, SGCA, SHISA3, SHISA5, SHLD2, SHOC1, SHTN1, SIAE, SIK3, SIVA1, SKIC8, SLC16A10, SLC16A4, SLC20A2, SLC25A11, SLC25A20, SLC25A26, SLC25A30, SLC25A39, SLC25A4, SLC25A40, SLC27A6, SLC2A3, SLC2A4, SLC35D2, SLC35G3, SLC38A11, SLC60A2, SLIRP, SMARCC1, SMC1A, SMC2, SMCO1, SMG5, SMIM11, SMIM20, SMIM30, SMIM8, SMOC2, SMPX, SNAP23, SNRNP25, SNRPC, SP110, SPAG7, SPRY1, SPTB, SQOR, SRI, SRRM2, ST20-MTHFS, STAT2, STAT6, STK38, SUB1, SUCLA2, SUCLG2, SULF1, SULF2, SUOX, SUPV3L1, SYCP3, SYNE2, SYNJ2BP-COX16, TACO1, TAF13, TBC1D19, TCEAL8, TCF25, TDRD7, TENT5B, TFAM, TFDP2, TFPI, THAP6, THNSL1, TIMM10, TIMM21, TIMM8A, TIMMDC1, TM7SF3, TMA7, TMBIM1, TMED9, TMEM116, TMEM120A, TMEM126A, TMEM14B, TMEM14C, TMEM179B, TMEM182, TMEM203, TMEM214, TMEM242, TMEM252, TMEM263, TMEM38A, TMLHE, TNFRSF21, TNXB, TOMM22, TOMM40L, TP53I3, TP53INP2, TPO, TPRKB, TPTEP2-CSNK1E, TRAPPC2, TRPS1, TSPAN12, TTC1, TUBA3C, TUBA3E, TUBA8, TUFM, TXN2, UBE2Q1, UQCC1, UQCC5, UQCRB, UQCRFS1, UQCRH, UQCRHL, USE1, USP31, VBP1, VDAC3, VEZF1, VPS13A, VRK1, VTN, WDFY1, WDR82, XPO6, YBX3, YEATS2, YEATS4, ZDBF2, ZFP3, ZFP36L1, ZNF189, ZNF217, ZNF256, ZNF267, ZNF431, ZNF486, ZNF587B, ZNF684, ZNF700, ZNF772, ZNF880, ZSWIM1, ZXDB
Column: 12879_2025_10822_MOESM2_ESM.xls-GS_MM-probes

Genes (516): AAMDC, ABHD10, ACAA2, ACADM, ACADSB, ACAT1, ACOT13, ACOT2, ACTC1, ACTN1, ACYP2, ADAM10, ADAM23, ADAT2, ADI1, ADPRHL1, AEBP1, AGFG1, AHR, AHSA1, AIG1, AK1, AKR7A2, AKT1, ALB, ALDH2, ALDH4A1, ALDH5A1, ALDH6A1, ALDH7A1, ALG3, ALKBH7, ANK3, ANXA5, AOX1, AP3M2, AREG, ARHGAP24, ARHGAP42, ARL14EP, ARMCX1, ARPC1B, ASIP, ATP10D, ATP1A2, ATP5F1A, ATP5IF1, ATP6V0E2, ATP6V1D, AUP1, AVEN, AZGP1, B3GALT2, B4GALT5, BBS2, BCAS2, BCAT2, BCKDHA, BDH1, BTBD3, BTN3A3, C11orf71, C1orf105, CACNA1C, CAP2, CAPN1, CASP8AP2, CBR1, CCDC28A, CCDC43, CCN2, CD151, CD164, CD274, CDH11, CDH19, CETN2, CFAP126, CFAP36, CFAP58, CFB, CHCHD3, CHI3L2, CHMP1B, CIMAP3, CITED1, CKB, CKMT2, CLIC6, CNKSR3, CNOT3, COA5, COL4A1, COL4A2, COL6A3, COLGALT2, COQ10A, COQ3, COQ5, COQ6, COX6A2, CPD, CPNE5, CRAT, CRBN, CRYM, CTNNA3, CTNNBL1, CTSF, CYB5A, CYB5D1, CYP1A1, CYP1B1, CYP4A11, CYP4Z1, DBT, DCAF8, DECR1, DHCR7, DHRS1, DIS3L, DLAT, DLD, DMAC1, DNAJC14, DNAJC19, DNAJC4, DNASE1L1, DOCK4, DOCK9, DPCD, DPP4, DPY30, DRC4, DTX3L, DXO, DYNC1I1, DZIP3, ECH1, ECSIT, EDEM2, EFHC2, EFNA5, EFNB1, EHMT1, EIF4E2, ENO3, EPB41L4A, EPHX2, ERAP1, ESPN, ETFRF1, ETV5, EXOC6, EYA4, FAHD1, FAM114A1, FAM219B, FAM229B, FARS2, FEM1A, FGL2, FH, FHL2, FIGN, FKBP10, FLACC1, FLOT1, FLOT2, FNDC3B, FNDC5, FRRS1, FRYL, FUNDC1, GALNT18, GATB, GFM2, GHR, GIN1, GJA4, GLDN, GLRX5, GNG12, GON7, GORAB, GOT1, GOT2, GPNMB, GPRIN3, GSTK1, GSTT1, GTF2H2C_2, GTF2H5, GTF3C3, GTPBP8, H2AC15, H4C14, HADH, HAGH, HARS2, HEYL, HINT3, HJV, HLTF, HM13, HMCES, HMGN2, HMGN3, HOMER2, HSDL1, HSDL2, HTATSF1, ICA1L, IDH3B, IFT22, IFT70A, IGBP1, IMMP1L, IMPDH2, INSYN1, IRS2, ITGB5, IVD, JAK2, JOSD1, KCNJ13, KDM6A, KGD4, KRABD4, KRT8, KRTAP10-4, KRTCAP2, LACTB2, LAMB1, LAMTOR3, LDAF1, LDHA, LIAS, LIN7B, LMBR1, LNPK, LOC107987457, LONRF2, LPCAT1, LPP, LSM2, MACROD1, MAGED1, MAP3K3, MBTPS1, MCCC1, MCCC2, ME2, MEIS2, MICA, MICOS10, MKNK1, MLF1, MME, MOCS2, MORC2, MOSPD1, MPC1, MPRIP, MRPL1, MRPL41, MRPL45, MRPL46, MRPS10, MRPS18A, MRPS23, MRPS25, MRPS30, MRPS9, MRS2, MSL3B, MTFR1, MTIF2, MYL12A, MYO1D, MYOT, NAA10, NALF2, NAP1L2, NAV2, NDUFA5, NDUFA9, NDUFAB1, NDUFAF1, NDUFS1, NDUFS3, NDUFS6, NDUFS7, NDUFS8, NDUFV1, NEK7, NET1, NEU1, NFAT5, NIPSNAP2, NIPSNAP3B, NLGN4X, NME5, NNT, NOC2L, NR0B2, NR4A2, NSMCE2, NUDT5, NUDT7, NUFIP2, ODF2L, OLFM4, OXCT1, P4HB, PABPC4, PARP12, PCBD2, PCCB, PCDH7, PDHB, PDK1, PEBP1, PEX19, PEX3, PEX39, PFN1, PGAM2, PGP, PHACTR4, PHF11, PHYH, PIAS3, PIGH, PIN4, PIP4K2A, PKD1L1, PLAU, PLEKHA7, PLEKHB1, PLEKHG2, PLP2, PLS3, PMPCB, PNPLA4, POLB, POLI, POLR2M, POP5, PPIP5K1, PPP2R1B, PPP2R3B, PREX2, PRKAR1A, PRKN, PRSS48, PRXL2A, PTBP1, PTCH1, PTCH2, PTGES3L-AARSD1, PTGR2, PTP4A1, PTPN14, PTPRM, PTPRU, PTTG1IP, PXDN, PYGB, PYGM, QDPR, QPRT, RAB13, RABAC1, RABGAP1L, RALGAPA2, RARRES1, RASL10B, RBP4, RCBTB1, RCHY1, REEP3, RETN, RHOBTB2, RIC8A, RIDA, RNF141, RNF34, RNMT, ROGDI, RORC, RPL3, RPLP0, RRAGB, SAMHD1, SCAMP2, SCP2, SCRN3, SCUBE3, SDHA, SELENON, SERP1, SETD5, SETD9, SFMBT2, SFT2D2, SGCA, SHC1, SHTN1, SIGLEC9, SIRPA, SLC15A3, SLC25A11, SLC25A20, SLC25A23, SLC25A39, SLC25A4, SLC25A40, SLC38A2, SLC4A3, SLC6A6, SLC7A2, SLX4IP, SMIM19, SMIM20, SMIM30, SMPX, SMYD2, SNAP23, SNAPC1, SNCA, SNRPC, SOAT1, SORT1, SPACA9, SPAG7, SPATA20, SPTB, SRGAP1, SRGAP2, ST3GAL4, STEAP3, STK38, SUCLA2, SUCLG2, SUPV3L1, SURF4, TACO1, TAGLN2, TANGO2, TBC1D7-LOC100130357, TCAP, TEAD2, TESC, TFPI, TFPI2, TGFBR2, TGM2, THSD4, TIMMDC1, TIMP1, TKT, TM7SF2, TMEM106A, TMEM120A, TMEM143, TMEM182, TMEM38B, TMEM43, TMT1A, TMTC3, TMX1, TNKS, TOMM40L, TP53INP2, TSPAN9, TSR3, TTC1, TUBA1B, TUBA8, TUBG1, TUFM, TXN2, TXNRD1, TYRP1, TYW3, UBQLN2, UCP2, UNC45B, UQCC1, UQCC5, UQCRFS1, USP31, VCAN, VEGFB, VLDLR, VTN, XPA, YBEY, YBX3, YEATS2, YEATS4, YIF1A, YIPF1, YIPF2, ZBTB20, ZC3H8, ZDHHC13, ZFAND2A, ZNF106, ZNF25, ZNF32, ZNF331, ZNF404, ZNF486, ZNF91
Column: 12879_2025_10822_MOESM5_ESM.xls-cluster_GS_MM-probes

Genes (9): AIG1, COQ10A, COQ3, DECR1, NDUFA9, PDHB, PTBP1, SLC25A20, TIMMDC1
Column: 12879_2025_10822_MOESM7_ESM.xls-RF_gene-TMEM182

Genes (49): ACAA2, ACAT1, ACOT13, ADAM10, ADAM23, AIG1, ATP5F1A, BDH1, CKMT2, COQ10A, COQ3, COQ6, DECR1, DIS3L, DLAT, DLD, DMAC1, DNAJC19, FH, GATB, GOT2, GTPBP8, HLTF, IDH3B, LIAS, MRS2, MTIF2, NDUFA9, NDUFS1, NDUFS6, NIPSNAP2, NUDT7, PDHB, PFN1, PMPCB, PTBP1, SCP2, SDHA, SLC25A20, SLC25A4, SMIM30, SMPX, SNRPC, SUCLA2, TACO1, TIMMDC1, TMEM182, TTC1, UQCC1
Column: 12879_2025_10822_MOESM8_ESM.xls-feature_svm-FeatureName

Paper: PMC11956201
